Paper: PMC9499872
Source: Rummagene, which extracts columns of genes from supplementary tables. Genes are given as human symbols even where the study used another organism, and not in the table's order.

Column: 42255_2022_629_MOESM8_ESM.xlsx-Figure_5A-Matrix_of_genes_expression_z-score_used_to_generate_the_Twins_UK_heatmap
Genes (115): ABLIM2, ACAN, ACY1, APOB, ARFIP2, ARG2, ARID3A, BATF, C14orf180, CCKAR, CCN5, CD248, CMTM3, COL6A1, COPS5, COQ5, COQ8A, COX5A, COX8A, CPEB2, CRIPT, DDT, DESI1, DIAPH1, DNAJA3, EIF4EBP1, ELF4, FAM219B, FANCE, FCGBP, FGFRL1, FSTL3, GATD3, GPC1, GPD1L, HADH, HAGH, HAX1, HCK, HIGD2A, HMOX1, HSD17B8, ICA1L, IFTAP, IRAK1, IRS1, ITGA5, ITGB5, ITIH5, KLF11, KLHL29, LDHD, LETMD1, LMOD1, LPIN1, MAPK3, MCAT, MCRIP2, MRPL46, MSRB1, MYBPC1, NAALAD2, NDUFA8, NDUFAF2, NDUFB8, NDUFS5, NEXMIF, NUDT6, PC, PCBD1, PCCA, PCCB, PCK1, PDLIM1, PHF13, PHGDH, PIP4K2B, PLEKHO2, PLXNA1, PPIE, PPP2R2D, PRG2, PRSS23, PSAP, PXMP2, RAB31, RAI2, RCN1, RCN3, RPAIN, S100A10, S100A11, S100A3, SCARA3, SLC22A4, SLC27A2, SLC45A2, SLC6A12, SLC7A1, SLIT2, SPTAN1, TFPI, THY1, THYN1, TM7SF2, TMEM119, TMEM256, TUBB2B, TWIST1, UBTD1, UNC93B1, ZFTRAF1, ZNF510, ZNF594, ZYX

Column: 42255_2022_629_MOESM8_ESM.xlsx-Figure_5A1-Matrix_of_genes_expression_z-score_used_to_generate_the_Twins_UK_heatmap; 42255_2022_629_MOESM8_ESM.xlsx-Figure_5B1-Matrix_of_genes_expression_z-score_used_to_generate_the_LCAT_heatmap; 42255_2022_629_MOESM8_ESM.xlsx-Figure_5B1-Unnamed_37; 42255_2022_629_MOESM18_ESM.xlsx-ED_Figure_9F-Normalized_gene_expression_of_genes_belonging_to_the_identified_and_indicated_clusters_used_to_plot_the_boxplot; 42255_2022_629_MOESM18_ESM.xlsx-ED_Figure_9J-Normalized_gene_expression_of_genes_belonging_to_the_identified_and_indicated_clusters_used_to_plot_the_boxplot; and 1 more
Genes (801): A2M, AACS, AADAC, ABCC3, ABCD1, ABHD5, ABI3BP, ABLIM3, ACADM, ACLY, ACP1, ACP5, ACSL1, ACTA2, ACTB, ACTG1, ACTG2, ACTR2, ACTRT1, ACVR1, ADH1A, ADH1B, ADIPOQ, ADM, AEBP1, AGPAT2, AKR1C3, ALCAM, ALDH1A1, ALDH1A3, ALDH1L1, ALDOC, ALG5, ALOX5AP, ALPL, ALPP, AMY1C, ANG, ANGPT2, ANKDD1A, ANKRD30B, ANKRD33, ANXA1, ANXA5, AOX1, AP3S1, APCDD1, APOB, APOC1, APOE, APOLD1, AQP7, AQP9, ARF4, ARHGAP20, ARHGAP21, ARHGAP4, ARID5B, ARL6IP5, ARPC3, ARPC5, ATF5, ATOH8, ATP13A1, ATP1A2, ATP1B1, ATP23, ATP5F1C, ATP5MK, ATP8B4, AURKAIP1, AXIN2, AZGP1, B2M, BASP1, BGN, BLZF1, BOK, BPHL, BPNT1, BTG2, BTNL9, C14orf180, C19orf33, C1QB, C1QC, C1QTNF5, C1orf162, C1orf198, C5AR1, C6, CA4, CADM3, CALCRL, CALM2, CAP2, CASQ2, CAV1, CAV2, CCDC3, CCL13, CCL19, CCL2, CCL21, CCL22, CCL3L3, CCL5, CCL8, CCN1, CCN2, CCN5, CCND1, CCND2, CD14, CD163, CD209, CD248, CD52, CD68, CD74, CDC20, CDH5, CDKN1C, CDO1, CDR2L, CEBPB, CEBPD, CEBPZ, CETP, CFB, CFLAR, CGNL1, CHCHD2, CHST3, CHURC1, CIDEA, CILP, CISH, CITED2, CITED4, CKB, CKMT2, CLCNKA, CLDN11, CLDN5, CLDND2, CLEC3B, CLIC6, CLIP3, CLIP4, CMPK1, CMTM6, CMTM8, CNBP, CNIH4, CNN1, COBL, COL15A1, COL1A1, COL1A2, COL3A1, COL6A1, COL6A3, COL8A1, COMP, CORO1C, COX7B, COXFA4, CPA3, CPE, CPVL, CPXM1, CRABP2, CRIM1, CRIP1, CRLS1, CRYAB, CRYBB2, CRYZ, CSF1R, CSF2RA, CSN1S1, CSNK1G2, CSRP1, CSRP2, CTHRC1, CTSB, CTSG, CTSK, CUEDC1, CUL5, CXCL10, CXCL14, CXCL9, CYB5A, CYBA, CYBRD1, CYP26B1, CYP27A1, DAPK2, DBI, DCD, DCN, DCXR, DDIT4, DDX21, DEFB1, DEFB103B, DENND4C, DEPP1, DES, DEXI, DGAT1, DGAT2, DLAT, DNAH17, DNASE1L3, DNLZ, DOCK2, DPEP2, DPT, DUSP1, DUSP14, DUSP19, ECHDC3, ECM2, ECRG4, EEF1G, EGFL6, EGR1, EHD2, EHHADH, EIF2AK2, EIF3A, EIF4B, EIF4EBP2, ELOVL5, ELOVL6, EMILIN2, EMP3, ENPP2, EPB41L3, EPB42, EPDR1, EPHX1, ERAP2, ERRFI1, ESPNL, ETFA, F13A1, FADS1, FAM107A, FAM89A, FASN, FBP1, FCER1A, FCER1G, FCGBP, FCMR, FCN1, FGFBP2, FGFRL1, FH, FHL1, FHOD3, FKBP5, FLNC, FMO2, FMO3, FNDC1, FOLR2, FOS, FOSB, FOXC1, FOXO1, FRG1, FRZB, FSTL3, FTH1, G0S2, GBE1, GBP4, GCHFR, GDF10, GDI2, GDPD5, GHR, GJA1, GLDN, GLRX, GLYCTK, GM2A, GMFB, GMFG, GNG11, GNG12, GNG2, GNL3L, GOLPH3, GPAM, GPBAR1, GPC4, GPD1L, GPNMB, GPT, GPT2, GPX3, GSG1L, GSTM1, GSTM2, GSTM3, GSTM5, GSTT1, H1-2, H4C3, HACD1, HACD2, HACD4, HADH, HAVCR2, HBA2, HBB, HBD, HBG1, HBG2, HCLS1, HCST, HDAC2, HDC, HEBP2, HECTD1, HERC5, HFE, HIGD1A, HK3, HLA-DMA, HLA-DMB, HLA-DOA, HLA-DPA1, HLA-DQA1, HLA-DQB1, HLA-DRA, HLA-DRB1, HLA-DRB3, HLA-DRB4, HLA-DRB5, HOOK2, HSD11B1, HSD17B12, HSD17B7, HSD3B7, HSDL2, HSPA1A, HSPA1B, HSPA8, HSPB1, HSPB7, HTRA1, IBTK, ID3, IDH1, IFI30, IFI44, IFI44L, IFI6, IFITM1, IGFBP4, IGFBP6, IGFBP7, IL18, IL1RN, INMT, INPP5E, IPO8, IRAK2, IRF8, IRS1, IRS2, IRX3, IRX6, ISG15, ISOC1, ITGAE, ITGAV, ITGB1BP1, ITGB2, JAK1, JAML, JUN, KANK2, KCNB1, KCTD10, KCTD20, KIF25, KLB, KLF2, KLF9, KLHDC2, KLHDC8B, KLHL24, KLHL30, KPNB1, KRT16, LAMB2, LAPTM5, LBP, LCP1, LDHB, LDLR, LEFTY2, LEP, LEPROT, LGALS12, LGALS3, LHCGR, LIPA, LMCD1, LMOD3, LOX, LOXL4, LPIN1, LPL, LPXN, LRIG1, LRRC32, LRRFIP1, LUM, LY6E, LY86, LY96, LYL1, LYN, LYVE1, LYZ, MACIR, MAFB, MAGT1, MAL2, MAMDC2, MAP2K2, MAP3K6, MAPK13, MAPK8IP1, MARCO, MBD4, MCUB, MDFIC, MDH1, ME1, MESP1, METTL5, MFAP4, MFAP5, MFSD1, MFSD11, MGMT, MGP, MIF, MMD, MMP7, MMP9, MMRN1, MOCS1, MORF4L2, MPDZ, MRAP, MRPL15, MS4A6A, MS4A6E, MS4A7, MSC, MT1G, MT1X, MT2A, MTMR12, MTPN, MUCL1, MUSTN1, MX1, MX2, MXRA5, MYEOV, MYH11, MYOC, MYOM1, NAALAD2, NARS1, NDUFA12, NDUFAB1, NDUFB10, NDUFB5, NEK6, NIBAN1, NKG7, NMB, NNAT, NOTCH3, NPL, NPR3, NQO1, NQO2, NR1H3, NRIP1, NUBPL, NUCB2, NXNL1, OAT, OLFML2B, ORMDL3, OSGIN2, OSR1, OXR1, PALLD, PAPOLA, PARVG, PCDH18, PCK1, PCNP, PCYOX1, PDE3B, PDGFRL, PDK4, PDZD2, PEBP1, PECR, PEG3, PEPD, PFDN5, PFKFB1, PFKFB3, PGA3, PGA5, PGRMC2, PHGDH, PI16, PIGP, PIGY, PIM1, PIP, PJA2, PKD1L2, PKP2, PLA2G2A, PLA2G7, PLAAT4, PLAC9, PLCXD1, PLEK, PLEKHF1, PLEKHG6, PLPP1, PLSCR4, PMM1, PNMA3, PNPLA7, PODN, PPA1, PPP1CC, PPP1R14A, PPT1, PRDX3, PRICKLE1, PRKRA, PRODH, PRRX2, PSMC5, PTGDS, PTGES, PTGIS, PTGR3, PTPRM, PYGL, QPRT, RAB31, RAB7B, RAB8B, RAB9A, RAC2, RAMP3, RAPGEF3, RARRES2, RASD1, RASL11B, RBIS, RBL2, RBP1, RBP4, RBP7, RBX1, RCAN2, RDH10, REEP6, RENBP, RETSAT, RGS17, RGS2, RGS5, RHOA, RHOB, RHOBTB3, RHOQ, RNASE1, RNASET2, RNF150, RORB, RPH3AL, RPL14, RPL21, RPL23, RPL26, RPL35A, RPL5, RPLP1, RPS13, RPS18, RPS23, RPS28, RPS3A, RRAGC, RTRAF, RYBP, S100A1, S100A4, S100A6, S100A8, S100A9, SAA1, SAA2, SAA4, SAR1A, SASH1, SCARA5, SCARB1, SCD, SCGB1D2, SCGB2A2, SCIN, SCN4A, SCPEP1, SCUBE2, SDCBP, SDHD, SEC61B, SEL1L2, SERPINA3, SERPINA5, SERPINE2, SERPINF1, SESTD1, SETBP1, SFRP1, SFRP2, SFT2D1, SFTPD, SGCE, SH3BGRL3, SH3D19, SHANK3, SHROOM4, SHTN1, SLC15A3, SLC16A3, SLC19A3, SLC25A1, SLC25A37, SLC27A2, SLC2A5, SLC31A2, SLC38A2, SLC47A1, SLC6A8, SLC7A10, SLC7A4, SLC7A7, SLCO2A1, SLCO2B1, SNCG, SOD3, SOS1, SOX18, SPARC, SPARCL1, SPATA20, SPCS1, SPOCK2, SPON1, SPP1, SPSB1, SRGN, SRPX, SRPX2, SSPN, ST13, STAB1, STAMBPL1, STC2, STMN2, STON1, STX11, STXBP2, SUB1, SUCLG2, SUSD2, SVEP1, SYK, SYNJ2BP, TAOK1, TBC1D9, TCEA3, TCIM, TDRD1, TEF, TF, TFF3, TFRC, TGFBI, THBS1, THBS2, THBS4, THRSP, THY1, TIMM10, TIMP1, TIMP3, TIMP4, TLE2, TM7SF2, TM9SF2, TMED10, TMED3, TMEM100, TMEM107, TMEM119, TMEM123, TMEM14B, TMEM160, TMEM37, TMEM47, TMT1A, TNIP1, TNMD, TOB1, TOMM20, TPR, TPSAB1, TRIM22, TSHZ2, TSKU, TSLIG3A, TSPAN3, TTYH1, TTYH3, TUBA1B, TUBA1C, TUBB1, TUBB2A, TUBB2B, TUFT1, TWIST1, TXN, TXNIP, TYROBP, UBA3, UBQLN2, UBTD1, UCHL1, UCP2, UFM1, UGDH, UQCRC2, USP49, VAMP8, VASN, VCAN, VCF1, VGLL3, VKORC1L1, VSIG4, WARS1, WAS, WASF3, WDR6, WDR86, XBP1, YAP1, YBX1, YPEL2, YWHAG, ZBTB16, ZFAND5, ZFP36, ZFP36L1, ZFP36L2, ZKSCAN1, ZNF148, ZNF223, ZNF462, ZNF486, ZNF69, ZNF786, ZNF91

Column: 42255_2022_629_MOESM18_ESM.xlsx-ED_Figure_9A-Differentially_expressed_genes_-log10_p-value_among_MZ_cotwins_belonging_to_the_identified_UPV_clusters_used_to_plot_the_heatmap
Genes (211): ABCC3, ABHD3, ABLIM2, ACADM, ACAN, ACY1, ADSS1, ALDH1A3, ALDH3A1, APOB, ARFIP2, ARG2, ARHGEF16, ARID3A, ATP5MC2, AUH, AZGP1, BATF, BNIP5, C14orf180, C1orf198, CACYBP, CALCRL, CCKAR, CCL19, CCN2, CCN5, CD248, CD44, CDKN2C, CEP170B, CHST3, CKB, CLIP2, CMTM3, COG7, COL3A1, COL6A1, COPS5, COQ5, COQ8A, COX5A, COX5B, COX7A2, COX7C, COX8A, CPEB2, CPNE4, CRIPT, CRLS1, CSNK1A1, CYB5A, DCAF8L1, DDT, DESI1, DIAPH1, DIS3, DNAJA3, DNAJC19, DNAJC27, E2F5, EIF4EBP1, ELF4, ETFA, ETV6, EXOG, FAM219B, FANCE, FCGBP, FGFRL1, FSTL3, GAST, GATD3, GLUL, GMIP, GPC1, GPD1L, GPT, GSDMB, HADH, HAGH, HAX1, HCK, HIGD2A, HMOX1, HPS3, HSD17B8, HTRA1, ICA1L, IER5, IFTAP, INHBB, IRAK1, IRS1, ITGA5, ITGB5, ITIH5, KCNJ4, KLF11, KLHL29, LDHD, LETMD1, LMOD1, LOXL1, LOXL4, LPIN1, LRRC37A, MAPK3, MCAT, MCRIP2, MRPL46, MRPS22, MRPS33, MSC, MSN, MSRB1, MYBPC1, MYO1D, MYO9B, NAALAD2, NANOS3, NCKAP5L, NDUFA8, NDUFAF2, NDUFB8, NDUFS5, NEK6, NEXMIF, NOL4L, NR6A1, NUDT6, NUP188, OR2AT4, OTUD7A, PALLD, PC, PCBD1, PCCA, PCCB, PCK1, PDLIM1, PHF13, PHGDH, PIP4K2B, PLEKHO2, PLXNA1, PPIE, PPP1R16A, PPP2R2D, PRDM5, PRG2, PRSS23, PSAP, PSME4, PXMP2, RAB31, RAI2, RCN1, RCN3, RIDA, RPAIN, S100A10, S100A11, S100A3, SCARA3, SHTN1, SLC15A3, SLC16A7, SLC22A4, SLC27A2, SLC45A2, SLC6A12, SLC7A1, SLIT2, SLIT3, SPARC, SPTAN1, SPX, SRPX2, ST3GAL6, STON2, TAX1BP3, TBCA, TCHHL1, TFPI, THY1, THYN1, TM7SF2, TMEM119, TMEM243, TMEM256, TNMD, TRIM64, TUBB2B, TWIST1, UBB, UBTD1, UCK2, UMPS, UNC93B1, VASN, VCAN, VGLL3, WDR20, WEE1, XPNPEP2, ZFTRAF1, ZNF474, ZNF510, ZNF594, ZYX
